Paper: PMC4450149
Source: Rummagene, which extracts columns of genes from supplementary tables. Genes are given as human symbols even where the study used another organism, and not in the table's order.

Column: nihms450055.pdf-0-symbol
Genes (22): ADGRF5, APLP2, BCAM, CD163L1, CDK6, CLPTM1L, EXPH5, GGCX, GGT1, GGTLC1, GLS2, GPD1L, HOXD1, INTS5, LOC102724197, PRUNE1, SALL2, STXBP1, TMEM150A, UBTD1, ZDHHC9, ZSCAN31
